Paper: PMC7054824
Source: Rummagene, which extracts columns of genes from supplementary tables. Genes are given as human symbols even where the study used another organism, and not in the table's order.

Column: v1.xml-Table_2-Unnamed_3
Genes (6): LHFPL3, ACOT7, KCNN1, KL, ME3, TRDN
